Gene lists read by software from the paper's tables and supplementary files (Rummagene). Names were converted to human gene symbols, whatever the organism studied; row order is not kept.

Genes (867): NCOR1 TMBIM1 PADI2 ANO10 CLIC4 ITGA4 SNN ZNF704 SH3TC1 SLC45A4 SESTD1 STT3B CDKN2B TMCC1 PICALM KLF7 ABCA1 RALGAPA2 MAML1 NAB2 ADGRE1 DAPK2 DEF6 TRMT61A FCGR3B RCSD1 AGAP2 OSBPL3 SRPK1 MAPK14 TRIQK RUFY1 IL4R CSNK1G1 LRFN4 AHRR EMILIN2 CLSTN1 ZNF507 ANKRD50 PARP8 CAMTA2 SLAIN1 SIRAL2 ENDOD1 CD300LF CASC3 CCND2 REPS2 CCNG2 PIK3IP1 NFAM1 SACS HP UBALD1 TPGS1 MTF1 ARC SERPINB2 THBS1 MAST2 TBC1D9B IER3 SYMPK ORAI2 TBC1D2 ARHGDIB RGS3 CDR2 SOX12 MR1 FSTL5 ARRDC2 GPR155 FXYD6 ANO8 PARP9 SEMA4C ATF4 CRACR2A CD300LD SELENOW MCEMP1 MAPKAPK2 DNAJC11 ILF3 SEPTIN5 ADGRE3 TMEM154 DIP2B TRAF3IP2 TMA7 GDE1 MTMR3 PBX3 LIX1L JARID2 STK38L CBFA2T3 ATXN1 ATP13A3 RNF167 DCLRE1A PRRC2B NXPE3 LDAH FPGS RNF122 SLC38A1 RPS6KA3 FBXO30 FCN1 ST6GAL1 ACTR3 BTN3A3 CST3 CORO1A INSIG1 MPP1 ADGRE2 CEACAM1 CD55 CYP17A1 FSCN2 VAV3 CALHM2 SIRPB1 MAFB AKNA LAMC1 SFXN1 ABCC6 SYNGR1 NLRC3 ADCY7 PPIP5K2 QTRT1 FLOT1 IGF2BP3 ST3GAL1 NQO2 IRAK3 NCF2 PLAC8 RSBN1L N4BP1 NFATC3 RAVER2 RB1 KANK2 DGKH XPO6 CACNA2D4 SELL RILPL1 IFNAR1 ABI2 TTC5 MARCHF8 ACTB SEC62 CPM CBX2 SH3BP5 CYP4F3 MAPK3 MANSC1 TNFRSF10C SYTL3 FCGBP FHL1 URB2 HMGCR ZNF789 ERMP1 CDC42SE1 DISC1 BMI1 PYGL GRID1 TSC22D1 LRP5 TMEM106B CTSS GLIPR1 CNN2 NOL6 PTBP3 MYOM1 CERT1 TTC22 MEGF6 ATIC CCL2 TRAF1 PSTPIP2 ALOX5AP RCBTB2 BBOX1 TFAP2A PYHIN1 ARPC5 CD37 PARP14 HMGB2 GCN1 PHTF1 MYADM SEL1L3 PLAUR CEACAM3 BICRAL ZEB2 ADARB1 TREML4 SEMA4D PADI4 BICDL1 GPR132 GPR20 NPAT REM2 PLEKHG3 KIF21B RRP12 SLC25A6 MYC MAP4 HPGD CCDC92 ORMDL3 CDK5R1 PFKL GEMIN4 MGRN1 ANAPC15 TACC1 PPP1R12A TMT1A TRIB2 MMP25 COL18A1 MGAT5 SAR1A LMTK1 MYL6 KREMEN1 PPP1R3D DOCK10 CYLD LRP1 PRKACB SERPINA1 FPR2 S100A8 STRBP NBEAL2 ZNF804A NRIP1 IGSF6 MT-ND4 GPR35 RIN3 STK17A LMO2 FOLR3 DHRS9 ARL4C ZBTB47 ACOX1 BTN2A1 MAN1C1 GADD45A TXLNG TXN TXNDC2 PRAG1 PGLYRP1 PRKAB2 TBC1D4 RMC1 GLO1 CCDC69 SQOR CEP89 JMJD4 MARCHF1 TESK1 KIT GUF1 LRPPRC UCP2 TRAP1 ARID3B GPR84 TADA3 S100A9 CCNJL NPM3 MYBBP1A TMC6 AGFG1 ARPC2 HCLS1 C18orf32 BTN3A2 FOXN2 DRAM1 ITGB1 TRPM4 TNFRSF9 POU4F1 LPCAT2 ZC3H12D CA2 ZNF28 DIXDC1 HIVEP3 PCNX2 AHNAK SMTN ARL8A LRP12 SRF STX2 FMN1 F5 MIOS TYMP CBX4 ATP6V1C1 ROCK1 HEBP2 REL CLUH TNNI2 NT5DC3 CCDC126 BTN2A2 AHR PLD4 ITGA6 ABTB3 RCC1 LITAF KIF1C MEGF8 CCR1 ABI3 CAT NACC2 DGAT2 MPHOSPH9 PTPN12 EHD4 EEIG1 STEAP4 MAPRE1 RAB31 PILRA CLEC6A RETREG1 CNNM2 WDHD1 ANKRD33B TPM4 FMNL1 GPR183 KDM3A YPEL1 DGKG EIF4E3 ITPR3 ARAP3 DUSP4 TECPR1 FCHSD1 PCK2 PTMS TP53INP2 SECISBP2L CDA IL1R2 ANXA4 CDKN2A ILK BORCS7 CSRNP2 BIK PPP1R3B HMG20A ST3GAL4 AP5S1 TMC8 AKTIP LRRC8C BTN3A1 LSM6 IGF2BP1 MXD1 DNAJA3 RUBCNL KLF5 SLC25A24 SYNE1 PMP22 CXXC5 UACA STAC3 TRERF1 IQGAP2 HIF1A ETV5 INTS7 WASHC2C ACSL5 AOC1 ISOC2 PRAM1 FPR1 LRWD1 PPP2R5A DUSP16 LST1 KLHL42 ZYX MYO5C MAML2 STXBP2 MRC2 PRKAA1 SPATA13 NHSL1 S100A6 TNK2 TNFAIP3 MYOF CAP1 MFAP3L SNX10 FAM107B PELI3 HMGA1 STXBP1 VASP FAM219A HIVEP2 CORO1C RSU1 ORM2 GPR137B TRIM21 SIDT1 CSF1R APLF HEATR3 FBXL18 ADGRG3 SFXN4 ARHGEF2 MYL12A SEPTIN9 MBNL1 PSRC1 RNASET2 POLR2E ZBTB46 RAB27A APEX1 PLOD1 BCL7A ABCC1 PFAS GNG2 SSPN DTX4 RBMS2 TUFT1 MAGED1 KDM4A ATP2B1 POLR3H SPTBN5 UFL1 THG1L KDM2B IL6ST TOP2B KIAA0513 S100A12 PPP5C COL23A1 TNR RASGRP2 ANPEP CXCR1 B3GAT3 SERINC5 RTL10 B4GALT1 RASAL1 MYH9 CDK4 CTPS1 CAST CLCN7 DTX3L LTBR WDR1 GNG7 ADM MYO7A XYLT1 MGAM SAMHD1 NASP FBXO46 TPM2 POLD2 INPP5A UTP20 PLP2 TRIM36 SLC25A19 INKA2 BTNL8 ZNF618 SRA1 RAD9B SYNE3 NFKB2 SLC16A3 GSE1 SH3RF3 ITM2B PNPLA1 TMEM92 ETNK1 WHRN DYNLT3 PRKCE GIMAP6 CXCR4 TIMM13 SNX11 MYBPH CBX7 PLEKHG2 RTL5 DENND11 LILRA1 MEAK7 MEGF9 ATG4C LSP1 FAABTP UTP18 CFL1 DPF3 MCTP1 PEPD BRI3 STAT5A PLEKHM3 KIF1B MPZL3 CCND1 FLNA CCL3L3 PFKFB3 IRS1 MX2 USP11 LTB4R FHL3 AGO4 LRRK2 COTL1 CDC50A MIDEAS BCL2 ALG12 RAB11FIP5 AHDC1 BATF3 BASP1 RTN2 ASPNAT SIRPB2 PPP4R1 STING1 RASAL2 SC5D FCAR PRKCA IARS1 VNN2 RASSF2 MLKL SLC7A8 B9D2 IVD NDUFAF4 MPI ACSL1 GPR160 CERS6 EEA1 DVL3 FKBP5 SEC22C CYFIP1 EIF2AK2 MBOAT1 SLC11A1 AQP9 KIF27 TUBB2A VRK2 CAPZA1 ORM1 PID1 TRPT1 EMC1 ZNF146 PTPRG TP53I11 MPRIP ADGRL1 MNDA PDCD11 PIGM ENO3 MFSD6 CYRIB PMPCA CXCR2 F3 TANC2 LRP10 BEGAIN LPXN TMEM120A BCL6 MACROH2A2 MMP9 FGR MAP3K9 LILRB3 PLXDC2 GLCE CEP68 CPT1A PROK2 GBP2 SERPINB8 CKAP4 OTX1 FAM13B PHC1 CENPV LRRFIP1 GPR82 GLIS3 PHACTR1 BHLHE41 ISG15 PRKCZ IRF1 CLC CELSR2 PRMT1 DPYSL2 DSE FAM217B GAS7 TRPV2 KRR1 ATP7A SEMA7A IGSF10 IFRD1 HMGCS1 CLEC4D TTLL4 JAZF1 MAN2A1 RHOH ATOSB RUBCN ATG9A TSEN54 JMJD6 RASAL3 IPO5 DDX49 SPRYD3 CCR3 TFAM OAF EEIG2 MUS81 PSMB9 CEP128 PCBD1 NOP14 NUDT4 FLT3 RNF216 PLXND1 CD99 RASA1 ARPC4 MAGEF1 CTSZ LILRA6 SF3B3 RCAN3 ABRACL IQGAP3 MGAM2 CD300E ALOX5 LPP NLRX1 APBB3 MLXIP CRYL1 CBX8 ESYT1 MAT2A CAPZA2 TWSG1 GPR34 ALDH5A1 CASD1 LPCAT1 GTPBP8 SPRY4 MAPKBP1 CD33 SGF29 LIMA1 PLEKHO1 PLBD2 ACTG1 PLXNC1 AKAP13 PCSK6 RB1CC1 PM20D2 DUSP23 PFN1 TFRC LPAR6 DNMT1 PPP2R5B USP6NL DHX30 STX11 TENT5A MAP4K5 SFXN3 LTA4H POLN GRAMD1A BAZ2B MTMR14 PPARGC1B BARD1 CFAP58 PI4K2A PHLPP1 SSBP2 MYO1D TRIP4 ITPRIP FLI1 GPAT3 USB1 INAVA NRROS GDF11 CAND1 ARMC6 NDFIP2 EPG5 NINJ2 NRP1 CLEC4E INPP4B RNF145 ADCY9 KDM6B PAM TMEM156 CIPC SNX19 ROGDI CAPZB GIMAP8 RIMS3 NCOA1 COL4A1 PLXNB2 PTK6 CYTH4 STX3 LNPK VSIR EDIL3 CHI3L1 SLC12A5 SUN2 B4GALT5 ITPR1 NUCKS1 MRTO4 PDLIM7 TLN1 TECPR2 SMCO4 TREM1 IRGQ PIK3C2B FCER1G RAB7B INSR CNR2 DMPK PLSCR1 TRIB3 ACTN1 LCP1 CYBB HMGN4 CLIP2 PLEKHO2 PDLIM5 PAICS MORC3 ABCA7 NFATC1 RHOU MAP3K12 ESYT2 SESN1 FBXW2 FAM20C GPR27 IL1RN FKBP15 BCL11B EID1 VPS29 CRYZ CASP1 CYSLTR1 MT1X FADS3 AMD1 DUSP6 FOXJ2 ZC3H12A CHST12 DIAPH1 PHOSPHO1
Column: CM-77-181-s018.xlsx-Sheet1-HGNC_Symbol
Caption: differentially expressed more than 2‐fold between AG+ and AG++ cells (Figure 5c; Tables S10, **S15**)  Supplementary Table 15 Differentially regulated genes between AG++ and AG+ at 6 days post‐differentiation (.xlsx)  Click here for additional data file

Genes (234): SHTN1 SSH2 TLN2 DIAPH2 KLHL5 CORO1C DIXDC1 CORO1A SAMD14 ACTA2 EPB41 TNNT3 YWHAH FHOD1 CEACAM1 ARPIN NOD2 CORO7 MSRB1 ACTN2 ACTB SMARCAL1 CAPZB MSN EPS8L2 LRPPRC DNASE1 VASP KLHL2 PANX1 CAMK2B FHDC1 MEFV CTTN MYH3 FSCN1 EPS8 MYO7B CNN2 PHACTR1 ACTR3B MICAL3 BLOC1S6 AFDN MYO1F VPS16 ACTR6 ARPC3 LSP1 SVIL ADD1 MRTFA NF2 SPTAN1 MYO6 WIPF2 FGD4 ANTXR1 CORO2A ARPC5 MPRIP MYH9 PHACTR2 ACTR3C CAPG ARPC1B FLII CAPZA1 WDR1 VPS18 ARPC4 FNBP1L FHL3 ANXA6 IMPACT PARVB MYO7A VASH1 SMARCD3 TMEM201 FKBP15 LRRK2 WAS FMNL2 SMTN SNTB1 PSTPIP1 ENC1 MICALL2 ACTRT3 FRG1 OPHN1 RDX DBN1 OBSL1 CLMN ACTL6A MYO1C SORBS1 ERMN MYO18A ESPN SPIRE1 AJUBA EPB41L3 TPM3 STK38L TAGLN MARCKS ITPRID2 CAMSAP3 COTL1 FLNA ACTR5 GMFG ACTR1B PALLD SACM1L SYNE1 NHS SMARCD1 EVL CORO1B PRKCE PXK NOS3 KLHL17 ENAH CROCC SPIRE2 TPM1 TLN1 SHANK3 CDK5R1 TPM4 ACTG1 DIAPH3 INKA1 ABL2 LCP1 FSCN2 TLNRD1 DAG1 BCL7B ACTL10 HIP1R DIAPH1 CAP1 SYNE2 INPPL1 WASF2 CYFIP1 MYO1D CTNNA1 EZR AIF1 MAEA MYO1G SMARCD2 GSN TPM2 SNTA1 FMN1 ACTR3 TMSB4X HLTF TMOD3 PFN1 MYO5C LIMA1 KIF18A SPTBN1 MAP1S ITGB1 CORO2B GIPC1 HCLS1 ACTN1 CCDC88A SYN1 CRACD MYO5B PLEC DSTN RCSD1 MYOM1 TNNI2 PPP1R18 MTSS1 FLNB CAPZA2 CFL1 PDLIM2 IQGAP2 MTSS2 PAWR DST PDLIM7 MYO5A SYNE3 MARCKSL1 SPTA1 HIP1 MICAL2 ADD3 MYH14 PHACTR3 EEF2 CXCR4 ACTN4 TESK1 SMARCA4 FMNL3 ACTR2 MYO10 SMARCC1 INKA2 WASF3 FMNL1 MYO9B ARPC2 SMARCC2 TRIOBP KLHL4 ANLN PSTPIP2 HDAC6 MACO1 RUSC1 ADSS1 MICAL1 VCL ABLIM1 PHACTR4
Column: CM-77-181-s016.xlsx-Sheet1-HGNC_Symbol
Caption: more than 2‐fold relative to KW, including approximately fifty actin‐related genes (Figure 5a,b; Tables S10–**S14**)  Supplementary Table 14 Differentially regulated actin‐related genes between AG++ and KW at 6 days post‐differentiation (.xlsx)  Click here for additional data file

Genes (63): GAS7 MYO1D CYFIP1 LRRK2 TPM2 FKBP15 ACTN1 PDLIM7 CAP1 SMTN CAPZB LCP1 HCLS1 FMNL1 PRKCE COTL1 INKA2 CFL1 FSCN2 ITGB1 STK38L FLNA CNN2 LIMA1 TPM4 LRPPRC ACTR3 TLN1 IQGAP2 MYOM1 FHL3 PHACTR1 ARPC2 CEACAM1 MYO7A CORO1C VASP CDK5R1 PDLIM5 MYH9 ARPC5 RCSD1 SYNE1 DIAPH1 MPRIP WDR1 DIXDC1 LSP1 FMN1 CXCR4 CAPZA1 TESK1 PFN1 ACTB MYO5C PSTPIP2 TNNI2 CAPZA2 CORO1A ARPC4 SPTBN5 SYNE3 ACTG1
Column: CM-77-181-s020.xlsx-Sheet1-HGNC_Symbol
Caption: more than 2‐fold between AG+ and AG++ cells (Figure 5c; Tables S10, S15, and **S16**)  Supplementary Table 16 Differentially regulated actin‐related genes between AG++ and AG+ at 6 days post‐differentiation (.xlsx)  Click here for additional data file

Genes (212): PALLD LRPPRC MYO18A MYO1C SHANK3 CAPG FLII FLNB MYO5A LIMA1 NF2 ACTN1 SPIRE2 FLNA SMARCC2 FHDC1 MYO1F KLHL17 WASF3 CYFIP1 SYNE3 DIAPH3 KIF18A WAS MSRB1 HDAC6 HLTF CLMN CFL1 FSCN2 DIXDC1 DAG1 RDX OPHN1 MYO9B KLHL2 MTSS2 CRACD TLN1 ITPRID2 ARPIN VASH1 SNTA1 CDK5R1 ENAH TIGD5 WIPF2 SMARCA4 PRKCE ABL2 CROCC FMNL2 ABLIM1 EZR LSP1 PHACTR3 CAP1 DBN1 MYO1G ADD3 MICAL3 DIAPH2 ACTN4 AFDN SMARCD3 RCSD1 CAPZB FBXO25 ACTL6A PSTPIP1 SPTBN1 GIPC1 INPPL1 DNASE1 MYO1D FNBP1L CORO1A SVIL CAMK2B SYN1 VPS18 SHTN1 MYO10 COTL1 ENC1 TPM3 FGD4 SMTN PHACTR1 EVL AJUBA SNTB1 FMNL1 ARPC5 CXCR4 ACTB MYO7A HIP1R PHACTR2 FHL3 TPM4 PDLIM5 NHS MYO5B STK38L MTSS1 ARPC4 YWHAH WDR1 HIP1 HCLS1 CNN2 PHACTR4 VASP PARVB EPB41L3 EPS8 ANLN PLEC KLHL4 MRTFA DIAPH1 MYO6 PDLIM7 TMEM201 SMARCD2 TNNT3 MSN LRRK2 FMN1 TPM2 VCL MYH9 ARPC2 EPS8L3 NOD2 PFN1 PDLIM2 DSTN MICAL2 IMPACT IQGAP2 MARCKSL1 TLN2 ADSS1 WASF2 MAP1S GMFB PANX1 TNNI2 GAS7 SMARCC1 ACTN2 SAMD14 MYO7B CORO1C INKA2 MICALL2 OBSL1 MEFV SYNE2 ACTG1 SPTBN5 ACTR3 PAWR EPB41 PRKN MARCKS SSH2 CAPZA1 ACTRT3 ANXA6 SMARCAL1 CAMSAP3 FHOD1 ACTR1B CTTN ARPC3 CORO7 PXK NOS3 GBP1 FRG1 LCP1 CORO2A ACTR5 CCDC88A SYNE1 FSCN1 MAEA TRIOBP ADD1 MYO5C SMARCD1 FMNL3 ANTXR1 EPS8L2 SPIRE1 VPS16 MICAL1 TPM1 ACTR2 GSN BCL7B CORO1B MYOM1 JMY SPTA1 TMSB4X CTNNA1 KLHL5 TLNRD1
Column: CM-77-181-s010.xlsx-Sheet1-HGNC_Symbol
Caption: found that total β‐actin was upregulated about 45% in AG+ cells (Tables S11 and **S12**)  Supplementary Table 12 Differentially regulated actin‐related genes between AG+ and KW at 6 days post‐differentiation (.xlsx)  Click here for additional data file

Paper: PMC7383899
